Source: Rummagene, which extracts columns of genes from supplementary tables. Genes are given as human symbols even where the study used another organism, and not in the table's order.

Genes (344): AADAC, ACBD7, ADAMTSL4, ADGRG5, ADORA3, ADRB3, ADSS1, AGRP, AK7, ALDH8A1, ALYREF, AMIGO3, ANAPC4, ARHGAP45, ASIC5, ATF7, ATP8B4, BATF, BATF3, BBOF1, BCHE, BMX, BTN3A1, BTN3A2, C1orf162, C1orf74, C6orf141, C8orf48, CACNG7, CAMKV, CAPN14, CCDC185, CCDC191, CCDC57, CCKAR, CCL5, CD3G, CDHR4, CDPF1, CEND1, CFAP70, CFD, CFHR5, CHST12, CHST2, CLEC14A, CNGA3, CNR1, CORO1A, CPEB3, CPNE5, CPXCR1, CPZ, CR2, CRNN, CSAG1, CSMD1, CT47B1, CTAG1A, CTDP1, CTXN1, CXCL13, CYLC2, DAW1, DENND1C, DFFB, DHX58, DIPK2A, DNALI1, DPF1, DRAXIN, DVL2, ECRG4, EGFL7, EIF5A, ELAC1, ELP3, ELP5, ELP6, EN1, EOMES, EPHA6, EPM2A, EPYC, ETV7, FAAP20, FAM194C, FAM227B, FAM241A, FBXL16, FBXO44, FCRL3, FCRLA, FEZF2, FGF9, FIBCD1, FNDC5, FOXD4, FRAS1, FSD1, FUT9, GALNT13, GALR2, GAPT, GARIN3, GATA5, GBP6, GFI1, GH2, GHRL, GIMAP6, GLRX5, GNAI2, GP1BA, GPR139, GPR45, GPR87, GRID2, GSTZ1, GTSF1L, GUK1, GZMH, H2BC17, HAPLN4, HBZ, HOXC12, ICAM1, IFI35, IFNG, IGLL1, IGSF10, IL12B, IL31RA, IL5RA, IP6K3, ITGB7, ITPKA, JAKMIP1, KCNIP3, KCNJ12, KCNJ8, KCNK10, KCNQ5, KIR2DL2, KISS1R, KLHL40, KLKB1, KLRG1, KRTAP10-6, LAMC3, LCK, LCT, LETM2, LHFPL5, LILRA4, LIMD2, LIPF, LRP2BP, LRRC3, LRRC4, LRRC7, LRRN4, LYG1, LYL1, MAGEC3, MAMDC4, MAP6D1, MAPK10, MCM9, MLN, MLST8, MMEL1, MRPL49, MT1A, MT1B, MT1E, MT1F, MT1G, MT1HL1, MT1X, MT3, MT4, MYO1F, MYOC, NAPSA, NDST4, NECAB1, NEK10, NEUROD1, NGFR, NKG7, NLGN1, NPR1, NPY, NRN1L, NRTN, NRXN1, NTSR1, NXPH4, OLFM3, OR2F2, OR2T2, OR4A16, OR4C11, OR52N4, OR6Y1, OR7D4, OR7G1, OR8B12, OR9H1, OR9Q1, OSTN, OTUD6A, PACSIN3, PALM, PCDH9, PDLIM2, PELI3, PEX11G, PFAS, PGBD2, PI16, PIK3C2G, PIMREG, PLA2G2D, PLCG2, PLLP, PNPLA5, POMC, PON1, POTEG, PPAN, PPM1D, PPP2R2B, PRDM8, PRF1, PRSS50, PTGDS, PTH1R, PTPRU, PYDC1, PYHIN1, PYROXD2, RAB40B, RAC3, RAMP1, RASAL3, RCSD1, REC8, RGR, RGS13, RGS8, RIMS1, RIOX1, RND2, SCO1, SCRG1, SCRT1, SEMA6C, SH2B2, SH2D3C, SIRPB1, SIX1, SLAIN1, SLC17A3, SLC23A3, SLC27A6, SLC2A6, SLC36A2, SLC36A3, SLC45A2, SLC4A1, SLC6A11, SLC9A5, SNX3, SOX13, SOX18, SPDYE3, SPMIP10, SPMIP2, SPN, SRARP, SREBF1, STATH, STK32C, STX11, SYNE3, TAAR1, TAS2R40, TCAF2, TEPSIN, TEX35, TEX44, TFDP3, TGM4, THAP9, TKTL1, TLL1, TMA7, TMEM107, TMEM169, TMEM190, TMPRSS11A, TMPRSS5, TPO, TPPP2, TRAF3IP3, TREM2, TRIM25, TRIM46, TRIML2, TRNAU1AP, TSHB, TSPAN4, TSPY1, TTC29, TUBB2B, TYMS, ULBP3, VIT, VN1R5, VSIR, VSX1, WDR49, WNT9A, XAF1, XCL2, ZBED2, ZFP2, ZMYND12, ZNF114, ZNF165, ZNF214, ZNF385A, ZNF429, ZNF454, ZNF501, ZNF554, ZNF626, ZNF683, ZNF691, ZNF718, ZNF79, ZYG11A
Column: 41467_2017_2408_MOESM4_ESM.docx-0-Positively_associated_with_133TP53
Caption: Next, to identify pathways associated with ∆**1**  Supplementary Data 1

Paper: PMC5772473
